Paper: PMC3909937 (part 2 of 3)
Source: Rummagene, which extracts columns of genes from supplementary tables. Genes are given as human symbols even where the study used another organism, and not in the table's order.

Column: 1471-2164-15-74-S1.xlsx-DLD1_complete-gene
Genes (1433): H1-2, MRE11, ZNF593, USP36, CTNND1, HS3ST3B1, DAPK1, TAX1BP3, HDAC9, RNF40, CYP4F2, EXOSC5, SLC48A1, SLC18B1, LFNG, AKIRIN1, MPND, BPNT2, NOC2L, TNFAIP8, BRCA2, NRXN3, SEMA3F, TESC, LRRC75B, KBTBD6, CD24, B4GALT6, TSPAN2, VIPAS39, ISX, ECH1, HSPA1A, NOSTRIN, MALT1, NHSL3, SLC29A3, CYSTM1, OSBPL10, INSIG1, GINS2, RRBP1, LYRM7, LYAR, BRIX1, FAM86B1, SPDEF, SOCS2, AUTS2, NREP, KIF13B, HGD, SLC9B2, RAB11FIP3, SNRK, PLA2G2A, TOMM20, GOLM1, PDLIM2, SQOR, TMCC3, UHRF1, EXOSC2, GRB14, ST6GALNAC1, GPR37, GTPBP4, RALGPS2, S100A10, ABCC3, NR3C2, RCAN3, CDK5R1, MYC, GNA14, DDX10, STOM, RBBP8, UPK3B, PRR15, NT5E, MANEAL, BTBD9, ZNF511, KCNQ4, DENND1B, PLEC, TMEM87B, RUVBL1, FXN, SUPT16H, REG4, GPRC5A, GAD1, WNT5A, MRM2, RUBCNL, BOP1, AKR1C3, TMEM80, TMBIM1, JAK2, CCNJL, LYRM1, CHRNB1, TFF1, ADSL, LPP, ROR1, ARL2BP, ETHE1, IGFL1, MCTP2, FGF18, ETV5, MTFP1, PRKD3, TSEN2, MRPL16, CLIC5, IL13RA1, CTTNBP2NL, TEX10, NHERF1, THSD4, ZNF264, PTPRH, KIAA1586, NDP, PI3, C6orf132, ADAT2, NARS2, CERT1, RAB2A, HBEGF, RHBDF2, TRMT13, MYH14, LXN, ERBB2, SLC35D2, AKNAD1, KCTD10, DCST1, XTBD1, TJP1, PKIB, MB, SLC44A2, RDX, APH1B, MALL, MYLK, PLAC8, PRDM1, REPS2, CCDC138, GK3, CDC50B, SH3KBP1, RNF44, MEIS2, OR5I1, IFI6, FMNL3, ST6GALNAC4, KHNYN, LEF1, KIF16B, EHF, KCNJ5, MXD1, IL10RB, ARPC1A, CLDN2, SLC4A8, KIAA0232, PARPBP, SLC44A3, PCP4, DIPK2A, SDR16C5, DYNC1I1, RRP12, NCR3LG1, ATP6V1C2, ASPH, RFC3, WFS1, PRIM1, APPL2, ARHGDIB, RASSF6, PAGR1, ALDH3B1, PLXNB2, GAS7, CYP26B1, IGFL2, STOX1, ZNF211, PPM1L, MFSD6, NEDD9, TAF4B, NOB1, PLXNA2, EXOC6, SPINT1, VPS37B, ENPEP, LMBRD1, RNF125, OAS1, FAM162A, EDAR, LRRC75A, PHB1, SDC4, NT5C2, ZNF846, NASP, ILDR2, WWC2, UTP15, EPB41L1, KCNK6, OSBPL7, NOTCH2, ALDH3A2, SLC9D1, APOL6, GRAMD4, CYB5B, IKZF2, EVA1A, KRT7, S100A16, NFIX, GINS3, ARRB1, TMEM92, STAP2, PRKAR2B, TTC39A, IL33, PWWP2A, ZFAND5, IFITM10, GK, TRIQK, BRIP1, SLC6A20, SKIL, TBX3, NADK2, UBE2W, P3H2, CCDC150, MYB, CTPS1, TRAPPC14, HDHD5, SPINK5, CST7, DLC1, RNF138, SCD, BAZ1A, CLCN5, RNF24, SNU13, TMEM97, NECTIN3, PHTF2, BAD, TNC, GLI4, TFF2, ELL2, WDR4, LAMC2, CYP1B1, PAG1, POLD4, EPB41L2, SYNCRIP, DKC1, EPG5, HK2, ZNF367, KCNV1, FRS2, THBS1, MRPS26, EPAS1, SLC41A2, RAB3D, DNAJB2, SPPL2A, EGF, CEACAM5, ZC3HAV1, UQCC5, ENC1, TMEM37, LY6G6C, SMAD3, PLSCR4, ZDHHC20, ELOVL6, URB1, STON2, ABHD6, HAS2, C2orf72, ELAVL2, RNASEL, ZYG11B, CDS2, SRM, ARF4, EPN3, PLS3, NIPAL3, NLE1, SAP30, DPP4, GM2A, SVIL, FHL2, BLM, CHD9, PARP9, TEAD4, DUSP5, SLC51B, LRATD1, IQGAP2, FKBP7, SFXN4, BAIAP2L1, COL21A1, PRSS3, PPFIBP1, LAMB3, CMBL, LGR4, SLC35E1, ASCL2, TNIP1, MIER3, TIMP4, CUEDC2, HSF2, KRT4, HADH, ZNF575, DMAC1, IRF9, IL1RN, LPGAT1, SLC5A1, FARSB, WDR75, POLR1E, RRP15, FJX1, SLC6A16, TSKU, VILL, PTPRR, SETMAR, SLAMF6, INAVA, FBLIM1, ATG4A, B3GNT3, NOL11, CCNYL1, AFAP1L2, UTP25, LIMA1, ITFG1, POLA1, EN2, RRP9, RBPMS, CLNS1A, DDAH2, CORO1B, SHD, SORD, DTL, CCDC9B, AGR2, KCNQ5, DDX21, TMEM139, ADISSP, ODAM, PSAPL1, RAPGEF2, BCL2L13, DYRK2, SCIN, C6orf58, ALDH1B1, TP53, H2BC9, NAPA, TMX4, IFIT3, LDLRAD3, DCLK2, HERC6, BCL11A, OTUD1, TRAP1, NUDT15, CRAT, ZNF280C, KLK6, H2BC12, ENPP4, CLDN4, SLC44A4, KIF1B, CLU, GPX1, DPH5, NDFIP2, TMPRSS2, AP1S2, RNASEH2B, NFKBIZ, TTC39C, DDR1, NPM3, CAPN8, ARHGAP42, TMEM177, ARHGEF3, ELF3, PAAF1, SLC52A3, ITGA3, WIPI1, DYNLT3, KCNK1, DAAM1, STYK1, RHPN2, CPT1A, PTGR1, ITPR2, SMIM5, HSD3B1, CTNNA1, ADCY3, MEF2C, RNF166, PUM3, CLIC3, RASSF10, MSH2, B3GNT5, SSRP1, MYD88, TRAPPC6B, KANK1, PDE4D, IFIT2, DCAF4, CYBRD1, BCS1L, GRHL1, MUC5AC, UNC13B, BCAS1, IDS, CDH17, NT5DC4, TIMELESS, CCL5, COX20, ALKBH8, RAB21, ACSF2, ACSM3, PDE9A, GCNT3, ABR, ZNF467, METTL3, CERK, DCBLD1, SLC12A2, QSOX2, CMSS1, NXPE1, CHCHD4, KIF9, SOX9, CD44, CD177, S100P, CARMIL2, CADM1, PPAT, NAF1, EARS2, ANKIB1, ID1, KRT80, CLIC1, C1orf21, RSAD2, PPP1R14D, NOP2, IP6K2, BRCA1, YIPF5, NAP1L1, CAD, MYCN, SLK, PUS7, RNASE4, ACTR2, FUT3, FBXO4, FGF9, PLD1, MYH10, ARL14, NOP14, COQ8A, SQSTM1, NOP56, TRIM16, SSPN, CCNB1IP1, WDR20, PON2, IL27RA, MEX3A, TBC1D4, H4C3, KDM5B, HFE, OAS2, CAPN5, SLC16A5, SACK1E, SDCBP2, RGCC, TACSTD2, FLNB, MRPL50, SLIT1, ALDH3B2, CYP4F11, CD274, TP53INP1, TRIM22, MLLT6, TFAM, GGT6, WDR74, NET1, PRR15L, POLR1C, MRPL46, MT1X, BCL3, PXK, PRSS35, COQ10B, RCL1, NT5DC3, BEGAIN, MSH6, SMIM14, TOP1MT, F11R, DPYSL3, PALD1, DNAJA3, TANK, PTGS2, TOM1L2, TMEM268, TSFM, TSPAN1, IQGAP1, TMEM64, MATR3, AGR3, OASL, MUC13, KLF3, SECISBP2L, CNNM4, ENTR1, EID3, CDC42BPA, C4BPB, UTP4, AIRIM, ALDH6A1, AKR1C2, PMS1, TINAGL1, B4GALT1, ATP2A3, NOL8, PPP2R5B, VSNL1, FDX2, FGFRL1, TMEM54, ZHX3, TRIM31, RAB3B, KLHL29, CD9, SLC35A3, TRIM29, RIGI, FA2H, RHBDF1, CXCL16, OAF, DDX18, TAOK3, ST3GAL5, CAMK2D, SEMA3C, IMP4, GJA3, OPTN, METAP1D, RPUSD4, VASH2, TMEM106B, KRT20, DUSP2, CTNNB1, KIT, AHNAK, CDCA7, PPARGC1B, MTMR2, HELLS, RALB, MCAM, UTP18, GART, GEMIN5, CKB, RRS1, PIK3AP1, NECTIN4, ENTREP2, ANKRD28, BSG, SCRN1, OCLN, NUDT3, ADAMTS19, RFFL, DIMT1, MRTO4, SRPK1, RAB11A, RPIA, BTC, SEH1L, IFNLR1, FGFBP1, CDX2, SPTBN1, MAD1L1, RARRES1, CCDC86, SGK2, ZBTB7A, TFAP2C, GATA6, TLCD2, MINK1, C12orf75, LAMP2, GPATCH2, GGCT, ATOSB, FBXO32, CEMIP, SOX4, SLC43A1, C1orf198, SLC44A1, GJB6, EZR, EXT1, GAREM1, SUV39H2, IRF1, MCM5, CSTF3, LGALS3, SH3PXD2A, NUFIP1, TMEM200A, RNF103, FAM149B1, NCOA3, POLD1, SRR, VGLL3, ZNF185, METTL1, ANAPC7, DUSP8, TSPAN15, WDR3, FAM216A, MGLL, PIGW, HMGCS1, MAPRE3, MRPL15, HIGD1A, SLC5A6, ASAP3, TMEM45B, INSIG2, CAPN9, RBMS2, TAPBPL, ZNF485, DENND10, SUSD6, OSTM1, TAB3, STEAP1, DHRS9, KPNA3, PUS1, ABAT, ZGRF1, BYSL, TOB1, HPCAL4, PTDSS1, ARHGEF37, NME1, TTC27, CFLAR, ITPRIPL2, E2F5, SUSD1, SLCO4A1, CDC25A, RUFY2, ATP10B, RNF43, SERTAD3, CCNG2, RBM47, ANAPC1, SACS, CXCL10, MUC20, PLCE1, SKP2, CAPN2, EXD2, DUSP3, GLS2, SPRY1, MRPS2, PFAS, CDK4, PPP2R2C, RAPGEFL1, PAK1IP1, SLC16A10, FNDC3B, DMXL2, PLEKHG4, CCL20, DAB2, STX12, WDR26, EEF1E1, CCNO, GPATCH4, KICS2, OXA1L, FBL, GAB1, KLF4, TXLNG, DNM2, SHOC2, BCL2L11, MAP7, CEACAM6, RP2, ZBTB7C, TFB2M, GULP1, ITGB3BP, ARHGAP29, DDX20, TUFT1, NUDT4, KDSR, FRMD3, NUCB1, MX2, ANKH, S100A14, COPA, NUDCD1, RTKN2, KLHDC2, TBC1D9, FN1, ZPR1, GPR137C, NMNAT3, SASH1, SAMD3, EIF2B3, UNG, SIPA1L3, COBL, ENPP5, RTKN, SLC19A1, PLLP, GALNT7, SORBS1, B4GALNT3, ATL1, HAUS5, TMEM141, CTDSPL, TGFBR3, TMPRSS4, PSD3, BMPR2, RGMB, PPL, RAB8B, SEMA3B, LPCAT4, ZNF704, JARID2, UTP20, COXFA4L3, MACROH2A1, MYOF, CLOCK, KCNK5, STXBP6, PPIF, ALAS1, PLA2G4A, NUP35, RHOF, SCNN1A, C1QBP, STARD10, SYK, PLK2, IFITM1, GAR1, PLD6, HMGA2, MRPS30, NDUFAF2, DMRT1, ISM1, MRPS27, SYT17, PNO1, DPP7, CAB39, DISP2, DDX60, PPP1R3B, NDEL1, SMPDL3B, LTV1, WFDC9, SEC23A, AQP3, FXYD3, ABCC5, WDR12, OPN3, TLE4, SH3RF1, PDE7A, PF4, KATNB1, NHP2, PTPRF, ABHD17C, SAT1, LRP10, SNCAIP, LEPROT, CEP68, EIF3B, PDSS1, TRANK1, SGCB, EEF1D, ADRB2, SLC9A1, ZG16, AIMP2, SERTAD4, NEK6, OVOL1, NAT10, MAPK3, PPAN, TJP2, PA2G4, BCL2L15, LGR5, ACOX1, CHST3, RHBDL2, CHKA, TWSG1, ANXA11, ALOXE3, OLFML3, WDR43, TMEM127, WNT4, H2BC12L, ARHGAP30, TGFB2, BMP2, NAA25, TEAD2, CYP4F3, MECOM, EFNB2, MARS2, LMO7, RPA2, PTP4A1, H2BC5, CSNK1A1, TNFSF10, SPRY2, CXCL5, RIOK3, KIRREL1, MINDY3, TXNRD1, GCLM, IL17RD, PSMG1, LYST, GLTP, CISD1, UST, ING5, ARF6, FOXP4, APOBEC3F, CORO2A, UBE2H, LRRN1, MIPEP, TANC2, TMEM61, GNAQ, TMED4, AHCY, PDE5A, ECE2, APCDD1, NOP16, NDUFAF4, MTAP, ST6GALNAC2, MFSD1, GNE, DHX37, DSTN, CGN, ATP1B3, DST, NPTX2, PLAAT4, POLR1G, DAPK2, GSN, PASK, ZDHHC13, SSH3, FASTKD4, DDX11, ZNRF3, PDE8B, ABCE1, EVA1C, TIMM13, PDCD2L, ACSL1, APEX1, MAN2B2, GALNT2, MAN2A1, IGSF9, CYP4X1, ERP27, NCEH1, RAB11FIP1, TPM4, C19orf33, FAM161B, HACD2, SECTM1, BEAN1, EEIG1, PEX3, TMEM135, TNS3, SLAIN2, LDLR, DMD, PLAAT2, ZNF148, BICC1, CDK6, FBRSL1, UGGT2, NAV1, ST3GAL4, DOCK4, B4GALNT1, PLEKHF2, SBF1, UAP1L1, CABLES1, LPCAT3, FEM1C, PWWP2B, POLR1B, NEU1, TPM1, C1orf116, DOP1B, USP45, METRNL, WFDC10A, TDRD7, GNAS, GAN, CXXC5, NUCLEOLIN, WSB1, SLCO2B1, UGDH, FGD4, NPM1, SRGAP1, KRT19, MFAP3L, SMURF1, LRP12, SBSPON, CXCL2, TBL1XR1, TMOD3, FAM171B, BMP4, C4orf46, STS, TRPM4, ASTN2, CASZ1, MBOAT2, DHCR24, NAV2, STT3B, ABCG1, STAMBPL1, RHOBTB3, MSMO1, NAT1, RAP1GAP, FRMD5, NAV3, SMYD2, MARCHF2, FOXN1, YPEL5, TDP2, LGALS4, TRMT6, SGMS1, TMEM52, ITGB6, ALS2CL, TRERF1, AFAP1, NOAZFP, SMARCC1, CHI3L1, GDPD3, MEGF9, CEACAM1, SUSD4, GTF2IRD1, ACAA1, LIPH, NACC2, WDR5, NTN4, IFI35, VDAC1, TMEM140, ARL4C, ECHDC2, NAP1L5, HIPK2, RBP4, NUP160, PCK1, SLC2A3, MTR, CDT1, UBE3D, VAMP5, QTRT2, NDUFAF8, CD59, BDNF, ARMC8, FZD5, EMP1, POLR3G, DUSP10, EHD1, PARM1, GTF3A, DNAJB14, CADPS, RNF19A, USP13, GRAMD2B, ACER3, SYNJ2BP, RAB18, B3GALT4, CTSC, ACTR3B, PLS1, SCLY, CACHD1, TBCD, PRPF19, TMEM120B, KIAA1671, MBNL1, RSL1D1, CC2D2B, HHIP, MAOB, FMNL2, OXGR1, GLUL, NFKBIA, RAB25, CDKN2B, PSMG4, PSG5, PPRC1, GALNT1, FOXO3, ENSA, ISG15, GSTA4, BRAF, CDK19, IMP3, USP32, VSIR, PLCD3, CLTB, PLA2G7, SLC25A20, DCAF13, TERT, IL1R2, MVP, OSBPL1A, G6PD, RND3, CLTA, TIMM9, ZC3H12C, QSOX1, SAMD9, GJB2, PPARG, DEPDC7, SPATS2L, KRT15, KCNJ8, NR2C2AP, HEATR1, GSKIP, PHLDB3, SHROOM3, SLC2A1, CSRP1, KLF6, KRAS, AAK1, TIPIN, NIBAN2, ARHGAP17, HOOK3, PCID2, DAPP1, CD83, MORC4, FBXO5, GPR39, RABEPK, DDHD1, NIFK, GIPC1, CXCL1, RAB27B, TP53I3, NOC3L, MICAL2, CYSRT1, DDX60L, VIPR1, FANCA, SLC2A8, CHM, TP53INP2, TCF7L2, PSCA, ARL6IP5, H3C10, PRICKLE2, PLPP1, PCCA, QTRT1, PRMT3, RGL1, PTK6, SCEL, AXIN2, LPAR5, HGSNAT, AHNAK2, MCM3, ATP7A, IL17RB, ZFYVE21, GCAT, LPAR1, MCMBP, SNX13, KIAA0319, WIPF2, SEMA4B, IMPDH2, SETD6, NOLC1, BLVRA, AIF1L, RORA, NOPCHAP1, INTS13, METTL8, TRIM38, CR2, DHRS3, TC2N, F2RL1, PDPN, CCRL2, LAMTOR3, IFIT1, RETSAT, PAICS, GRHL3, GPCPD1, ANKRD18A, PROM2, ADGRG6, AK2, RAP2B, HIKESHI, PCSK9, TNFRSF19, KCNE3, ANG, KLF12, UBXN2A, SLC4A11, GPA33, ANGEL1, NPEPPS, BST2, ARSL, SH3BGRL2, SLC39A8, RHOV, SERINC2, STAM2, MARCKS, MCCC2, MMP28, OAZ3, CXCL11, ASAP1, PRSS22, ZCCHC2, HSD11B2, NPC1, SLF2, VPS9D1, SLC37A1, TMEM221, FFAR4, MCM6, KAT2A, TFR2, IPO4, MCOLN2, ELP2, MYO19, FAM114A1, CPOX, EEF2KMT, RFX5, DNASE1, MTERF3, TCF4, GBP3, EIF4EBP1, CMPK2, ABCB1, SPATA20, CASD1, NIPA1, WWC1, HMGCS2, MX1, SPTLC3, THNSL1, EXOC2, CREBL2, FNIP2, ASAH1, TFF3, YPEL2, TRMT1, EIF5A2, DHX33, MRPS25, BDKRB2, AKR1B10, CDA, ISG20, SLC35F2, FAM3B, CALML4, ITM2C, ZNF239, TSR1, DIXDC1, SLC22A23, CDC6, TNFRSF21, S100A6, SMPD1, PDCD11, GALNT6, BCL10, CHDH, CXCL3, MLPH, SLC7A11, IFI27, KLHDC7A, KCTD5, PDXDC1, SULT2B1, AARSD1, AKR1C1, MDN1, ZNF703, MCM2, RHBDL1, CAPG, SCNN1G, CHMP2B, WBP1L, MYEOV, STK17B, RBFA, YWHAZ, ZDHHC7, SIDT1, KLF5, PPARA, SLC7A2, TSPAN3, SMPDL3A, CHRM3

Column: 1471-2164-15-74-S1.xlsx-SW480_complete-gene
Genes (2247): PKP1, RDH10, FAM114A2, DDB2, F13A1, POR, SFT2D2, SLC25A36, ZNRF1, LYPD6B, FBXO9, UQCR11, DNAH3, IL17D, DHRS2, BICD1, ZNF700, ARHGAP42, UBE3B, DEF8, CCNB1, B4GALT1, MESD, C5orf63, PBX4, PLEKHH1, NOL3, SGMS1, GNG12, NT5C3A, TMEM255B, TNFAIP2, F2R, SLC25A30, IQGAP3, EMP3, PPP2R5A, PRDX5, HNMT, CELSR2, CEP78, NUSAP1, ROCK2, HBQ1, PNKP, WDFY3, ZNF540, WDR13, ARRB1, ZMAT5, CD22, TMX4, TLR4, PRR7, RIT1, RWDD4, FBXO31, PRKAR1A, XRCC4, RPH3AL, CCDC9B, NR4A1, RYR1, EPS8, USP49, KIF6, HOXA11, CELF5, MINDY2, SH3PXD2B, TMEM158, CABP5, RAB30, ASNS, LARGE2, DONSON, VPS13C, ASAP2, IFI35, IFT80, ACAD9, PDZK1, PLSCR1, CLIC5, ITGB6, TRIM4, NXT1, UQCRC2, SELENOI, LPCAT2, NEDD4L, FGD6, TCF19, LCOR, P4HA2, ARHGAP29, CRACR2A, MAGI1, CYP2U1, CCND2, NTRK2, GAL, SEMA3F, PMP22, PLEKHO1, ALDH3A1, LRRC75A, FXN, LYST, ITPRID2, HEXA, TBC1D2, TRDMT1, PLPP6, MYH9, ACSL5, GCA, LEPROT, OSBPL10, GALNT7, DLX4, PABIR2, CXCR4, CHEK1, VLDLR, PARL, AQP11, PADI1, ZYG11B, SP6, CRABP1, WDR73, HEMK1, RSL1D1, VANGL1, MPZL3, EIF2AK1, FCMR, APOBEC3C, MLYCD, NIFK, ELL2, ATP8B2, CLIP1, BNIP3L, BTBD19, ARPC1B, GCLC, MYEF2, LSMEM1, PTPRS, NGLY1, NUDT7, ASL, RPS6KA2, ANXA3, NT5DC4, TGFB2, NUMB, ZNF641, NXF1, LRPAP1, MBNL2, GALNT6, LMAN1, PCNX4, CLMN, CENPM, SPAG5, UBASH3B, FOXN3, LETM2, NME3, MCAM, ANO4, CREBRF, C8orf33, CEMIP2, TSPAN5, GLT8D1, NATD1, KREMEN2, H2BC11, THSD4, PPARD, ZNF329, METTL23, PRIM1, TMEM242, DCXR, NEURL1B, CHMP4A, BCAN, HR, TFF2, KMT2C, SLC22A4, TMEM164, GSAP, VEPH1, BIN1, OPN3, IKBKG, PLCE1, DTX3L, B3GLCT, DESI1, GATA2, CAPZB, KRIT1, IL15, RSU1, CCNB1IP1, EMC8, STAT2, MT3, SAP18, DBP, XPNPEP3, TIMP4, COX7A2L, CSRP2, CTSA, PLEK, ABR, DNASE1L1, SGPL1, ERAP1, BPGM, CTBS, GNE, SLC25A18, RABEP2, TMEM97, WDR72, ATP2C1, SHISA2, H2BC9, PTPN21, KREMEN1, CPEB3, RBM19, FOS, E2F7, SPTLC3, ARHGAP17, SDC4, DUSP5, PRR11, PTCH1, FAM117A, GJA3, MCM8, VRK3, NKAIN1, HMGA2, UGDH, RLBP1, CELSR1, ZBED11, KIF9, ZFYVE19, LAMA3, SMPD1, ZNF318, ZNF114, CCDC6, CENPE, ASB9, ITGA9, SYT13, THUMPD2, ETV3, TMOD1, LCN2, ABHD6, CEBPZ, SLC37A3, TOR1AIP2, LACTB2, HELLS, ASIC1, ZNF22, SH3TC2, TSNARE1, STAU1, SLC13A3, RPUSD3, PEX11B, CFAP92, MLH1, GABRA3, GSN, SNRNP70, CDC42EP4, SVIL, ATP8B3, IFIH1, RPL37, PLPPR4, AMACR, SPIDR, WWC3, TGOLN2, LYPD6, RAB11FIP2, DAZAP2, AMPD3, CD33, STN1, SLC25A33, TNC, ANKRD10, SGCD, TMEM139, STX4, PSMC2, TSPAN1, TSPYL2, FCHSD1, GLS, DKK1, SLC20A1, ARFGAP3, LDLRAD3, HMGCS2, SLC25A15, DNMT3A, SLC1A3, SSBP3, RAMAC, ERRFI1, SLC46A1, CRABP2, PDE4D, RBM12B, TTC29, KIF18B, KIFAP3, ZNF275, NDEL1, MEST, RAP2C, VPS25, MID1, GALNT11, PSME1, TFPT, SERPINE1, GORASP2, RPE, MTUS1, S100A10, PSMD11, FBXW8, PHLDA1, EML5, CLSTN2, SNAPC4, ARHGAP18, SPIN4, XRCC5, MGAT4B, ERO1A, CARD8, HNRNPH3, ECT2, PFKFB4, ABCC3, S100A5, KIF21B, DENND5B, H4C8, KLK10, DSE, ADRA2C, MEX3C, ITGB4, AHRR, LFNG, GSDMD, TFB2M, DMAC2L, ZNF521, LIMD1, NOTCH1, NEK11, PPM1F, GPRC5A, FERMT1, PLEC, APOL6, SF3B3, ADAMTS19, HSPA12A, S100A3, SAMD4A, FXYD5, HGSNAT, FGF20, CREB3L2, EIF2B4, IRF1, SAXO6, CST4, NBPF10, VAPB, CCDC61, CIB1, TLL2, PHLPP1, KPNA4, APOBEC3G, NIBAN1, PDZD11, NFS1, FAM81A, PHLDA2, RAB42, RNF8, PLP2, NET1, LAMB1, ECH1, RBPMS, BBLN, LIN54, KMT2A, LACTB, RAB2A, VPS28, SLC67A1, H2AZ2, TGM2, TOX2, APBB2, OSR1, PREPL, SNX21, EED, SORL1, KRT15, EXOC5, CDKN1C, FHL1, LYPD1, NSUN5, DCBLD2, MAF, MYCL, ZNF148, SLC9B2, ARNT2, TMBIM4, IMP3, PDSS2, MTRES1, ASS1, GPX5, AREG, DEPDC7, MUC13, ACTR3C, ABHD12, PRSS50, AFG3L2, ZNF395, NREP, CDCA3, SCARB2, ELFN2, PGD, NAGA, ATP2B4, CHCHD7, AP3B2, SSBP2, ATP6V0A2, NT5DC2, SLC7A5, CDCP1, PLA2G7, ORMDL2, GCDH, TEX15, SIRPA, TNFRSF1A, PARD6B, ZCCHC14, F3, MAPK8, ECE2, TLE3, DKK4, MAP3K8, DUSP3, POC1B, TNS3, KITLG, TSPAN4, NFU1, COL2A1, DISP1, CTNNAL1, ALG10, SOAT1, SDC3, CEMIP, PPP2R5C, SLC6A6, TRPM6, TWIST2, NF1, MFF, CHST11, FAM168B, CHD7, NR3C1, GSTK1, PDLIM3, TLCD5, CD59, TOB1, RPL13A, APOBEC3B, GNG2, SAT1, PDCD2L, NDE1, CDK7, CENPA, TMEM92, SLC16A4, UQCC1, HLA-DQB1, KMT2E, MEX3B, SMUG1, CALHM3, BMPR1B, MYH7B, HEBP1, SLC6A8, TMEM167A, CARMIL1, RORA, CST2, IL10, ETV1, MBNL3, ZCCHC18, THAP12, FUT8, FGF19, OR2B6, PABIR1, SFR1, NGFR, FRYL, HLA-C, SGO1, PIK3AP1, PLAAT3, KCNAB2, LBH, PWWP2A, CIMIP2C, IMPACT, PRIM2, ACSS1, ACAP2, CEBPA, FZD10, HRH1, VPS4B, JCAD, TES, WASF3, RCHY1, ZNF738, TPD52L1, KCMF1, RUNX2, SMPDL3B, COL4A2, TXNRD2, NBEA, TFE3, PDCD2, CHAC2, SIN3B, PTGR1, TTC12, DHX33, ACVR1, NPC2, SNX8, MGST1, C4orf46, CTNNB1, ESYT1, TPPP3, EFNB3, TRERF1, IER2, HOXD9, KRT74, PDK4, MYBL1, PLXNA1, NTM, TRPV2, HYAL1, GALE, METTL9, BCAR3, RXYLT1, PAOX, PPP1CB, DDX31, NPNT, ENSA, ZNF853, IGF1R, LOXL2, TIGD2, IFITM2, CDRT4, HJURP, LTBP3, CARD10, PATJ, RCAN1, ATP6V1D, RO60, CDKL3, WNT5B, IL13RA1, DYRK4, PRR9, DDN, ZNF226, GJA5, GDA, ZNF223, MUC16, JAG2, RFC3, SH3KBP1, CAPRIN1, PPP1R7, PRF1, FLAD1, ZMYM6, MRNIP, PTAR1, PLK2, CRYBA2, NDUFAF5, CASP4, ASB1, ABCB1, GKAP1, CMC1, ASCL2, TMED10, STK10, SLC9A8, AFAP1, DLX1, MIOS, CNTNAP3, YAP1, DNM3, ABCF2, S100A13, KIAA1755, SH3BP5, TRIM13, RXRA, CDK8, JADE1, MELTF, PLAU, EPS15L1, RPL28, LY6G6D, KAT2B, PPP3CA, FADD, ZNF518A, FMNL3, C1orf116, DLC1, MEX3A, PARM1, PRIMPOL, GDE1, ARG2, HTRA1, SALL4, LGMN, MIA, CFL2, PTP4A3, CD70, LMNA, MAOB, SDHAF4, SOCS3, BLVRA, KRAS, RAB11FIP1, SESTD1, SHROOM3, RARRES2, TWSG1, TEP1, COQ8A, RASSF5, APOC1, PSG4, MYEOV, ZNF827, PSEN2, NFATC3, EDAR, CST1, SPSB2, TBC1D9, TBC1D4, TRAPPC13, TFAP2C, KCNJ5, PRCP, ALKBH6, MEGF9, SIRT4, CCDC40, MAFB, CALU, SYK, TRIM33, ERMAP, TRIOBP, RSL24D1, R3HDM2, ZNF260, FOXP1, ABLIM1, GOT1, REEP1, SNX24, SPRYD4, BCL2L13, MOV10, SHH, GTPBP8, SERPINA1, TXLNG, SYNJ1, BTBD3, BAMBI, GNPTAB, IKBIP, RBP1, SNX9, PICALM, ARL10, EREG, TM4SF1, SLC25A24, DDX52, SPARC, OTUB2, KLK6, PYCARD, BICC1, CD9, RTP4, NFXL1, TMEM116, ROR1, EIF3J, DKC1, ZNRF3, SHOC1, FZD7, RDX, SHC1, TSPAN12, PRPF4, ICAM2, TNFRSF9, LPGAT1, RHOU, DNMBP, SNRPE, MYOF, PDLIM4, COQ3, AKIRIN2, KNSTRN, CGREF1, MAGI2, GBP3, SMIM11, PSMB10, ITGB1, KDM7A, SEMA4D, SUMF1, ISCA2, ANGPTL4, PLAGL2, MFSD2A, BLZF1, UBE2H, RAC2, NKRF, SFXN4, HSCB, MAT2A, MBD4, TKTL1, NDUFAF3, CENPF, RILPL1, TAPBPL, ASPH, TTPA, MUCL1, LMO2, LIF, ADAMTS8, RASL10B, DLX3, GAL3ST3, SERBP1, SLC36A1, HLA-A, KNL1, ASAP1, MEIS2, RSRC1, PPP2R2C, CDC25A, NOD2, IGFBP3, GREB1L, TFCP2, PLEKHG4B, H2BC3, RABGAP1L, DNAJB6, KLHDC2, PSD3, H3-3B, TCF3, TUG1, GPR155, IRX5, RECK, ZNF675, SPRY1, TGFBR2, CDH3, APPBP2, ZBTB18, FGF9, CHD9, SDK1, RAD23A, RFLNB, KDM1B, ACTN1, HEXB, XPO5, NRARP, PLLP, KCNN4, IGF1, ARHGEF40, CYSRT1, KIF20A, GTF2A2, ADD3, NPW, MANSC1, OSBPL2, NCR3LG1, H2AC15, TRIM32, TRIB1, FNBP1, PCTP, INTS15, EPHB3, RIMKLB, SLC26A2, SPRED1, GTF3C4, SHOX2, RERE, IGFBPL1, RRAS, AFF4, CAT, CEACAM1, PKM, KRT75, CALB2, SOS2, MMP19, SCLY, TINAGL1, FOXA3, BRMS1L, ATG16L1, RBM20, AURKB, OSBPL1A, DCLK1, ITGB8, ANKS6, SPAG16, RBM47, AXIN2, SOX4, H2BC5, SFRP5, MSX1, SCARB1, ATL3, C4orf33, FKBP7, PREP, MICB, LGALSL, HSD11B2, COX5B, URGCP, MCRIP2, GLS2, PNPLA3, GPAA1, TRIM27, GPD1L, DEPDC1B, UQCC6, RUFY3, MCFD2, MYO5B, RPS6KA3, CACNA2D4, WWTR1, TRIM6, SLC16A10, DNAJC21, ZNF70, ATPAF2, EEF2K, ABLIM3, NR2F2, STYXL1, RTN4, CAV2, MAP3K3, HBE1, ESYT2, MELK, OXR1, FILIP1L, CLCC1, RAB27A, CNOT9, RCN1, PROSER2, WSB2, NQO1, TMEM107, ELF3, HUNK, TCEAL1, ZFYVE28, ADSL, FIGNL1, WT1, CAMKK2, BEGAIN, PAICS, KIAA1958, RNF34, ABAT, ICA1L, SBSPON, TRIM21, WDR12, OLFML2A, HEXIM1, CAPN8, SYNJ2, BCL9L, CCR7, GZMB, HHAT, RAD1, GALNT10, LIPG, SINHCAF, NLE1, RALBP1, GMPPB, SLC35B3, MPP1, CACNA2D2, PARVA, MGLL, TOP6BL, FER, ASPNAT, B4GALNT3, HSPA1A, AMDHD2, NPAS2, CLDN11, APAF1, LAMC3, GPRASP2, IKBKE, MEGF10, PRR15, NACC2, STRA6, GCHFR, MTRF1, TAB3, FBXO4, CD83, DRAXIN, FRAT1, MMD, PVALB, SMAD2, TNFRSF11B, AIF1L, ARHGAP26, BAG1, POPDC3, CHST3, MPHOSPH9, CDIN1, CXXC5, CSTF3, KLF13, TSEN54, ELK3, NGEF, PDE3B, BCL11A, SIK3, HELZ, SLC17A5, PAX5, MLPH, SKP2, WBP1L, NKD1, FKBP1A, AHNAK2, ERGIC2, UTRN, KDM2A, OSBPL3, BCL2L15, SORBS2, PDZD8, SCD5, ZFTA, QSOX1, ALDH16A1, SEC11A, PRRC2B, SLC30A3, FGFR1, DCUN1D1, RAB39B, CKB, DHFR, ZNF385C, CALHM2, AKR1C3, GPALPP1, PALM3, GNAI1, MPRIP, CX3CL1, NAT16, SLC1A2, ZSCAN5A, SLC35D2, CTR9, KDSR, GEMIN5, CD8B, DCUN1D5, KANK4, TSPAN33, ARHGEF9, PSD4, DTWD1, ECSIT, SYNM, COX19, TIMP2, IDH3G, SYT12, H2AC6, ARMCX5, SLC44A1, NRIP1, RASGEF1A, RIPK1, RHOB, PLAUR, IFIT3, GPR107, SELENBP1, ASPSCR1, RASL11B, DMXL2, PKIG, HERC5, ZNF557, CLN6, LGR6, CHN1, AOPEP, NTNG2, SEC14L4, UBAC1, MPG, TMEM218, CLGN, HMGN3, TOR2A, RAB29, NFATC2, KIF23, BCL2L11, STX3, TGFA, POU6F2, KIZ, WDR54, ANAPC16, TFDP2, CDX2, AGFG2, TAX1BP3, PPP2CA, ZFYVE26, PRR13, UBE2D3, ARHGEF12, SBF1, PSMB9, ITGA3, CMPK1, ADAMTS17, TPM2, PCLAF, C9orf85, PROX1, TPM4, ST6GALNAC6, PHYH, TIMP1, PSG1, VMP1, KLHL27, L1CAM, IFITM1, RHOQ, MECP2, KCTD15, TMPRSS3, OTUD1, DUSP6, EEF1A2, PCDHGA3, CANT1, SPINT1, SPTBN1, CEP112, EVA1A, PLEKHM3, ADORA2B, NT5E, LGALS8, MIGA1, SLC25A37, CUL2, ZNF488, PDP1, CYP27B1, MEAK7, NCEH1, C19orf33, C6orf120, STMN3, NAV3, MAVS, NAPRT, BBS7, YWHAZ, PSMB8, NMT2, BORCS8, NBEAL2, PTEN, AKAP10, BARD1, FOXF1, TAF1D, QSOX2, SLC5A6, ANO6, CCDC15, SDCBP, ZNF502, TMEM80, ZNF792, PRAC2, PIR, CERS6, IQGAP2, IRAK2, AGAP1, DPEP1, AURKA, SPTB, FKBP11, BDNF, CDC20B, SGK1, TXNDC9, FAM216A, COL7A1, SERPINB2, CARD19, PPP1R9A, SHMT1, NEK6, POLD4, CDK19, NEDD9, KANSL2, NXPH3, POLR3G, INO80C, HYCC2, CUX1, TAP2, NMI, RASSF10, ISM1, SPG11, COX16, TMEM45B, SERPINA5, ODC1, KRT7, ADGRG2, DACT1, TCF7, ARID1B, TMEM52B, RBM3, ABHD13, HSD17B6, UACA, TIRAP, PTDSS1, ATP6V1G1, NUF2, F10, B3GNT3, SYTL1, FRAS1, ANKRD44, ACOX2, CREB1, LATS2, MRAS, MKI67, DLL3, SOS1, HYOU1, AKIP1, ZHX1, BICRAL, ALK, PLAT, ZNF532, TPST1, DACH1, TM9SF4, TNFSF9, TIMP3, STAM2, CNN3, ITPKA, CAPN2, UNC13D, PHACTR3, PGAP2, SERPINB1, SEC61A1, RTP3, ABCC8, RPS28, SLC22A5, MAFG, GGH, ABCB4, NFATC2IP, MAPKAP1, PLAAT4, DCUN1D2, TEX10, NMT1, TXNIP, MAPT, STC2, VAT1L, C16orf54, ARMC8, HMCES, MBNL1, HLA-B, RNF44, GAD1, NCAM1, EPB41L4B, COMMD3, RPL35A, ACP1, ANKRD37, YRDC, PRNP, PLD6, TXNRD1, UPF3B, NSD2, INHBE, WFDC9, GNAL, TGFBR3, FOXF2, KLHL29, MAGED2, RPS6KA5, NME1, SRSF4, PLEKHF1, N4BP2, HP1BP3, KIF16B, EHHADH, CKAP4, SYTL4, MXRA7, DNAJC12, RCN2, SUSD4, PRADC1, ITPRIPL2, UGGT2, AGPAT5, MGST2, FGF3, LHX6, DNTTIP1, GPX8, RBSN, FAM169A, GNPNAT1, MSN, FN1, OTULIN, WNT6, CKMT2, MSANTD3, ILDR2, TMC6, INVS, SERPINI1, SPICE1, LAPTM5, DOK7, GALNT12, ABCB9, TYMS, RCL1, GID4, F8, DENND1B, GMFG, GXYLT2, FNDC3B, HSD3B1, MED6, FOXC1, MAPDA, TH, ISG20, B4GALNT4, PXK, PIGV, EDN3, S100A2, SPECC1L, GIT2, SP100, HMMR, MTURN, SNRK, DIPK1B, TATDN2, ACTR1B, COL13A1, MIMS1, DGUOK, DGAT2, GNL1, NUDT5, AGTRAP, TMPO, ZNF101, PLGRKT, KIF1A, IRS1, NOG, SLC6A16, CACUL1, DDHD2, BCL10, ASPRV1, GZMA, CEP63, FBXO6, PCSK5, EFNA4, PDE6D, APOE, PTPRZ1, RMND5B, POLR1D, PRP4K, LPL, FSD1, HPGD, BID, JRKL, BLCAP, AKT2, DPYSL2, MGAT4A, WDR74, TMEM219, BLOC1S1, FOXL1, SCRN3, HECTD2, ZNF91, PRSS3, JPH3, NKD2, SMIM14, GJC1, ZNF708, LPP, RCOR3, TPP1, ST3GAL1, UPF3A, FOXA2, GJB1, ATXN7L1, ANO1, ANLN, ANK2, NHLRC2, RBMXL2, ZNF45, NR1H3, EPB41L4A, WLS, RBP7, RGS3, GMPPA, PROS1, CLIP4, RMDN1, FAM110C, RAVER2, SQOR, INPP1, SLC24A4, CORO6, NFYB, ROCK1, ITGA6, GPCPD1, SLC9A6, USP32, PRKAG2, TREM2, CBR3, GPC4, CD44, APCDD1, MXI1, SLC2A3, PCIF1, AKT3, ITGB5, VMO1, TSPAN9, FNIP1, TDRD7, PHC2, CYBC1, PRKCE, PYCR1, PEMT, INSR, ADA, TAPBP, DDAH2, ST7L, RNF19A, LSM14A, CDIPT, SPATS2L, STING1, ST6GAL1, PXN, IRF2BPL, DOCK5, KLHDC7A, ZAP70, TNFRSF12A, WIPI2, HEY2, PKD1L2, PRUNE2, KIF14, GAS6, CCR3, MALL, DSTYK, ULK4, SOX6, ARID3A, KLHL35, CLCN2, ARHGAP45, TPM1, PAX8, TMEM72, ZNF286A, VAMP4, PC, ENPP4, CTH, IGFBP6, HPCAL4, SYT7, RABEPK, GIGYF2, SH3GLB1, ANKRD28, TRIM38, MPP7, PATZ1, LMF1, MDN1, SPNS2, PTPRE, CLIP2, DHRS3, NPTX2, TEX19, CDKN2C, TLR2, EPHA4, HDHD2, B9D1, CCNO, SH2B3, FPGT, IMMP2L, EMSY, PSTPIP2, DENND6A, POP5, NT5C3B, OTULINL, FZD5, ZNF519, PLIN3, NOS1AP, ZCCHC24, HAS3, SNU13, PACC1, CAP2, L3MBTL3, H2AC25, SMCHD1, HFE, CRMP1, PAM, BAD, CSRNP1, SLC15A4, FGF18, SMARCA1, SLC16A2, SLCO4A1, THOC5, ATF4, NXPE3, RIBC2, EPG5, KANK2, HSD17B2, THBS1, NTN4, ZBTB38, MIA2, SCLT1, CST5, WDR20, NAV2, ARLN, C18orf32, MOSPD2, CD109, VSNL1, DLX2, SLC41A2, SLC29A1, KATNB1, AGA, PHLDB1, CPT2, MSRA, OSBPL6, CPPED1, HPCAL1, EIF4B, MACROH2A1, ZW10, FBXO45, KIF15, NIM1K, PARP9, C12orf76, H1-6, THUMPD1, SLC27A5, MAMLD1, LY6E, ZRANB1, NDC80, NF2, ZDHHC22, TMEM131, RAB3B, SERGEF, NUDT4, TBCE, MTHFD2, FAR1, SLC47A1, GDF15, UBFD1, RDH5, LZTFL1, ARF6, KRT71, CEP70, ACYP1, NMNAT1, SCNN1A, LIMK1, FGD5, SP5, UNK, MACF1, INPP4B, TRADD, TRIT1, DUSP4, PODXL2, KIAA1217, KDELR2, KLRG2, DIDO1, TCF12, RNF43, CD58, SHCBP1, CDH6, EFNB2, ID2, CDKN1A, PITPNA, PARP4, SAV1, NLK, TVP23B, RCCD1, PDGFC, FRMD8, ATP7A, TCFL5, SLC1A5, ASXL2, MARCHF3, DDX20, ARHGAP32, SKA2, PLTP, RABGGTB, MYO15B, LAPTM4B, ID1, HSPA2, RACGAP1, EMP1, HPS3, CAMKMT, MED31, CELF1, IRAG1, PHKA1, LY96, HMGB1, PHETA2, TRMT10C, BOD1, CNIH3, SLC5A3, C3orf52, NIBAN2, C18orf54, ERICH1, ETFDH, RNASEH2C, BCS1L, BCCIP, ELF4, PAPLN, MFAP2, BCAS4, HNRNPLL, FUT1, GFPT2, TNFSF15, MRPL18, IGFBP7, KRABD4, MVB12A, KLF4, HAUS5, RRP7A, FUT4, KCNA6, KIAA0232, PCOLCE2, RAPH1, DPYSL3, TMTC4, ASB3, FRMD5, PRRG1, UBXN8, LAMTOR3, PJA2, METTL16, NFX1, MSX2, MARCKSL1, CITED1, HIVEP3, LIMCH1, SOCS1, IL1RAP, MGME1, STYK1, KIF5C, ZNF143, CAMSAP1, ACACB, CDKN2B, CEP55, EBF3, EHD1, SPRY2, B4GALT5, ZKSCAN2, KRT5, CNPY3, GAS2L1, SPAG1, MAT2B, HAUS4, SEMA6B, HLA-G, CRIM1, TNFRSF19, SAMD4B, CAST, SNTB2, FBLN1, EPOP, AP1S2, CST6, UBLCP1, SH3GLB2, RNF213, MAPK13, CA9, REM2, PDE12, DAAM1, CYB5A, GULP1, KCTD2, ABHD11, CHRNA3, MN1, MICAL2, BAIAP2, TRAPPC6B, CDC50B, ETV6, PIMREG, PMEPA1, ME3, H2AC13, ITM2C, MICALL1, GLRX, P2RY2, AHNAK, ITFG1, H2AJ, ZNF697, UGCG, PDHX, DNAJC18, GDPD5, PAPOLA, RAP2B, SAR1B, MCTS1, PRELID3A, ADGRG6, RUNX1, FZD1, RIPOR2, ZC3H6, FGFR4, FOXQ1, ZC3H8, STAT1, VCL, ACTR3B, ISM2, GTPBP2, SLC25A51, TMCC1, B3GALNT2, NOP2, FNIP2, TRIM11, DIXDC1, VIM, L3MBTL1, TAF10, LOXL4, QPCT, TMEM98, HEYL, CMTM6, OSTM1, ACTA2, TUBG2, RPIA, CCDC71L, PDZRN3, NLRP11, SKAP1, RIPK4, ATP6V0B, TSPAN8, TCIRG1, MTFR2, C1orf226, GTF2A1, GOLGA7, N4BP2L2, ENO2, IL20RA, BIRC2, GTSE1, RPL13, KHNYN, KLF7, DBNL, FBXO41, CNBD2, HIBADH, SLC16A5, PDLIM5, H2BC12L, INPP5F, TMEM132A, HERC6, B3GALT5, ACOT8, TPRG1L, LIX1, NOA1, ZNF846, PCDH1, UBE2L6, MAP3K7CL, KDM5B, EXPH5, UBE2E3, EPB41L5, SERTAD2, TMEM33, TMT1A, HES1, ZNF92, DENND4C, ANKRD9, SORD, HOXB7, SERPINB8, CFLAR, SOX7, RBL1, NELL2, CEBPD, COL6A1, LOXL3, CCNA2, SLC17A9, LRP10, HERC3, PALS1, CDK15, AXL, RPP40, SLC25A19, SLC7A8, SNRPA1, DEFA5, SGPP1, SLC16A6, TIMM22, HMGN5, PAG1, RETREG1, TGFBI, PRKAB2, PDZD2, TMT1B, TMEM185B, MYO1D, CRY1, PHYKPL, ZNF234, METTL27, FAM53C, CNTRL, GCNA, SPA17, KL, DFFB, NAAA, OLR1, MAP3K4, STK17A, SLC4A8, SERPINE2, H2BC12, MPZL2, DCHS1, ATP1B1, CEACAM21, ALDH3A2, PAX6, SNX25, CLEC16A, LYZ, SH3RF2, VPS29, MTARC2, FBXO2, PPOX, SCNN1B, ALS2, S100A14, IGSF21, ENOSF1, PLAC1, JMY, SFN, YEATS4, PDE9A, MYC, LHFPL6, MTSS1, DBH, PPP1R3E, IL15RA, SLC3A2, SCAPER, PGAP6, POLRMT, ADM, MDK, FGF13, CASZ1, RBMS2, HES6, S100A6, ATP13A3, SLC52A3, KPNB1, MED28, SULT1C2, RRM2, EFR3B, CR2, EGFR, WFDC3, TMEM177, NT5DC1, UNC5CL, GTF2IRD2, KATNAL1, PLPP2, DHX30, KIF4A, NAP1L4, ZNF74, MSRB3, TMEM87B, UBE2C, MCOLN2, GGCX, AKAP12, PRSS2, UCN2, ADCY3, NUP58, C11orf58, HSPB8, NSMF, KLHL8, MOSMO, PIAS3, XIAP, ARID5B, TCF7L2, RNFT1, ZMIZ1, SKAP2, ATAD2, MTIF3, TMEM209, C3, C1GALT1C1, MED7, CENPK, GAS2L3, IFITM3, DOCK11, HAS2, CCHCR1, KRT23, DLG5, BTRC, ARHGAP8, SLAIN2, MCTP1, FAT1, HMG20B, STAMBPL1, RB1, BMI1, KLF10, MTARC1, THAP5, ACVR2B, NNT, PDLIM1, DCAF10, MAP6, LTO1, SOX12, SLC7A2, KRT80, ALOX5AP, FARP1, PPARG, CLDN1, DDHD1, MED23, GALNT18, ELOB, LRP11, NME7, RASA4, CAMK2N1, CAVIN3, NOAZFP, PRSS33, EXOC7, UBE3D, PARP11, CENPI, SIMC1, GTF2F2, C16orf46, H2AC14, RBFOX2, PDCD4, IFI27, RUFY2, COL1A1, MORC4, FANCA, SNAP25, CYP3A5, PAGE5, NAA50, LGALS1, CCDC3, H3C10, ABRAXAS1, NAT1, CNOT6, MITD1, HMGB3, MAK16, PRR3, JUN, VPS13A, HLA-F, SVIP, DCAF4, EPS15, PLPP3, FIBCD1, PIK3C2B, FAM222A, FHL2, MATR3, SLC38A6, NDNF, ERN1, ARAP3, CAMK2D, TTLL7, BST2, LRP2, OXTR, GPER1, ABTB3, CYFIP2, NOTUM, JKAMP, SULF2, RIPK2, GRK5, SEC14L1, SIAE, CTDSPL, PIGB, AMIGO2, GRPEL1, MTNR1A, DNAJC22, LNPK, SUPT20H, NFIB, ATP1A1, ACSL6, TJP2, SHB, KCNJ8, TAX1BP1, WNT11, YIPF5, CRYBA4, KIAA1671, EEF1AKMT2, PTPRN2, SLC30A2, PLD1, LDLR, GPR157, LMO7, MARCKS, TALDO1, THEMIS, KRT13, MYO3B, TREML4, CHST13, SOBP, PAPSS2, MYL6, ENC1, PRKX, OGDHL, TENM2, OMA1, CTNND1, P2RX5, SLC25A4, ZNF496, TK1, ZNF492, EFNA5, HOXC5
